Paper: PMC8292402
Gene lists read by software from the paper's tables and supplementary files (Rummagene). Names were converted to human gene symbols, whatever the organism studied; row order is not kept.

Column: 41598_2021_93034_MOESM1_ESM.xlsx-Supp_Data_S2_883_Common_DEGs-Supplemental_Data_2_883_Common_DEGs_among_human_lupus_tissues
Caption: were only 559 increased and 324 decreased transcripts in common (Fig. 1a, Supplemental Data **S1**)  Supplementary Data
Genes (877): HADH NMI UQCRFS1 SKP2 SCARB2 PIK3CD CD2 NCBP1 RBX1 GUCY1A1 TREX1 SGK1 S100A4 MX1 CSF1R ZMYM6 CFAP45 PDK4 CHI3L1 HERC5 ADA2 GPD1L HYAL2 JCHAIN MOK ACO1 CCND2 GMFG ARG2 BNIP3L KCTD12 PMM1 H2BC12 EIPR1 NUP85 SERGEF OPLAH LDLRAP1 OAS2 ACSF2 HDAC1 DHCR7 TRAFD1 MAPK14 FDFT1 RCAN1 ISG15 PYCARD CKLF LY96 TPR APOE ADAMTS5 SLC25A17 ECI2 TMEM41B ALOX5AP CD52 NEDD4L AKR7A3 PEX16 CASP3 ARIH1 ARPC5 SHC1 NKTR DST N4BP2L2 SH3BGRL3 NADK ST6GAL1 RAB31 SERPINI1 HADHA DOLPP1 ADCY1 DGUOK IL15 ACTR3 DCK OPA1 PCDHB12 TBCC TIMP1 TMEM50A TOR1A SERPING1 AHCY NECAP2 C2 SLC25A3 ATP9A HLA-DPA1 RHOG HERC6 CYP4F2 PINK1 LAP3 PARP12 ZBTB24 MAD2L1BP NME6 GATM UCP2 PLAAT4 YEATS2 CBX3 LST1 CYP4F3 RABIF CRAT PDE8A SPG11 PILRA B2M EIF4B METTL13 COX4I1 VEGFA FASTK YWHAE TCAP RASGRP3 RAB9A ACAA2 MAGT1 SPP1 GBP1 TMEM204 MPC1 SF3B3 NAGPA ACAA1 ARPC2 EIF4E2 LPXN CRIP1 TLK2 PEX7 MACROH2A2 CTH PRKCH TRIP6 CLIC1 BLVRB CAPG IKBKB C3 TAP1 CCNB1 IFI16 MARCHF6 PIAS2 CCN2 LCP2 LY6E ABCC10 ARID4B MYD88 USP48 IDH3B HLA-DRA BTN3A2 THEM6 MDK PUDP GPX7 FBXO21 DENND2D HEMK2 SAMD9 RC3H2 MVK CYTIP C11orf71 UPB1 ACACA ZNF224 RNF44 MS4A6A PRX CKS2 GRB2 ADAR INVS KIF2A SLCO2B1 DOHH SCPEP1 CIRSR PGM1 ATXN3 SOWAHC CHMP5 OFD1 C1orf54 SUCLG1 SLC35F6 PSME1 PHKA2 ARPP19 ITGB2 EIF2AK2 TBCB SLC38A1 PIP4K2A IFIT3 EVI2A CYBC1 ANXA6 PRPF40A DNAJC13 HLA-F BTN3A1 MTARC2 TBK1 ETS2 CX3CR1 GRPEL1 SHMT1 ZFAND5 LARS2 YWHAZ RBPJ IGFBP7 EIF5 APOL6 TOB1 ADCK2 TAPBP CLIP4 RPS28 UBE2J1 HCLS1 CFB BAIAP2 COL4A2 CBR1 ZNF200 FER C1QA FGF1 ATRN NT5E ANG TAGLN CKAP2 WIPF1 ZC3HAV1 IFI35 BBX PPP2CB CCR5 CHMP2A MCCC2 HLA-G S100A10 IRF9 RIGI ANGPT1 NR2F6 PHF11 DNAJA3 TPP1 EGR1 ALDH3A2 TNNC1 MACROD1 CXCL12 FGFR1 NAT9 PLA1A CCL8 STAT1 UBN1 DHRS12 HAUS3 HCK TOM1L1 PC HTRA2 MAFF YWHAB FKBP4 FCER1G CEBPD HGD AIDA MAML1 LRRFIP2 SYNJ1 SIK2 SERPINH1 CRELD2 CCL5 PQBP1 MED24 SLC25A23 POGLUT2 RFTN1 UBXN7 PCBP2 CDK12 BTN3A3 SPTLC2 GOLM1 ZBTB40 FGL2 IFI30 SOCS3 ASS1 SLC25A11 M6PR NEMP1 APOL3 CYBB CPVL ZNF91 DCLRE1C EBP ISOC2 MSRA PECAM1 MAT2A SP100 RMI1 TNPO2 TRIM14 HOXC6 GALNT10 LTB EIF2AK3 PANK2 PGAP3 APAF1 MPRIP IFI27 CASP4 SP110 BMP2K MAOA HMGCS2 FADD AGPS PGAP6 DSE ITPA SUCLG2 DENND5A PLBD1 CLIP1 IER3 ADSL ARR3 TRIM38 CAP1 FERMT2 ZNF562 CD47 SETD3 TDRD7 CD3D RNASET2 ARHGEF6 GPAA1 FOSL2 TRIOBP LIPC DDX52 GSTM2 TMBIM6 MNDA TCF4 PSMB9 AOAH CAVIN3 PARP8 MACROH2A1 PPP2R3C ANGPTL4 COQ10B GBP2 PEBP1 SRSF8 UBE2D2 PPIC ARPC1B AXL MX2 ELF1 CCDC51 SLC39A7 ECSIT ATP5MC3 FCGR2A DHRS3 ZNF219 DNAJB1 NUP93 RAC2 OGA RNASE1 MBNL2 CTNNBIP1 HLA-B RUBCN SYNCRIP FAM111A NUDT9 RAP2C OPHN1 SORD PROCR ARHGAP32 SNX10 TNFRSF14 DCP2 SYNRG ERO1A CHP1 TGFBR3 SURF1 TYROBP KDM6B TNS2 CD53 NKIRAS2 SLC25A15 NDNF PIGH GIMAP4 KLHDC2 NUBP1 EGF FKBP15 PCNA RNASE6 SPATS2L IFITM3 DDB2 DIO1 DCXR PLEKHA5 PSEN2 MED6 GABRR2 NAGA SLC22A5 PAK4 LCP1 RIDA FAAH NAGK CREB1 CDK13 C3AR1 TFPI2 VIPAS39 IDI1 UBE2C HLA-A AMMECR1 CDC42EP4 OGT CYC1 PTPRN2 SDHC FUT8 JADE1 TGFBR2 TRIM5 AASS PRPS1 SLC23A2 RBCK1 MEAK7 RESF1 HNRNPDL CYRIB C1QB EMP3 RHOBTB3 NQO2 UQCRC1 PXMP2 IFIT2 IK TLR3 ESRRA SAMHD1 SNRNP70 WARS1 IQCC CHPT1 ILRUN LGALS3BP EVI2B GSTA3 DENR SNX6 TAOK3 FAM107A NUP42 SPTBN4 NENF OLFML3 CSTA DNMT1 DDAH1 ACACB CASP7 ZCCHC2 DMXL2 PSMB8 RFC4 MEF2C IFITM1 YARS1 XPO6 TAF15 LIN37 RTP4 MR1 TRIM22 REEP2 GZMK ZNF264 GOT1 RECQL DYRK2 MYCBP2 ALDH1L1 ZNF331 SRSF6 CCL19 GPD1 ADAP2 GHITM HSD17B8 KHNYN ANGEL2 XAF1 GATD3 ITGB1 MAN2A2 GOLGA2 ZNF350 RCBTB2 DSC2 TPD52 FAM89B VRK2 PTPN2 MFN1 SLA ADI1 TACC2 IKZF5 HMOX2 MAN2B1 OAS3 ATP1B1 MARCKSL1 OAS1 CRLF3 EEF2 FOLR2 HEG1 ID3 HOXD1 TMSB10 LGALS9 IRF7 PRPF3 CAMKK2 FUCA1 CCNB1IP1 LYZ VCAM1 ARL4C NEDD9 RSAD2 ENG DYNLL1 FIBP RPS6KC1 FSCN1 NPC2 PMEPA1 S100A11 ETF1 COL6A3 ZDHHC14 MCM2 ENSA OASL HOXB2 XPNPEP1 PDZD8 H2AC6 DEXI PICALM NSL1 COL4A1 MOCS1 CASP8 PTTG1 CD163 MNMIP1 ECI1 PEG3 LEPROTL1 CMTR1 ADIPOR1 SAMSN1 BCKDHA CALCOCO2 GART ARHGAP45 MT1X PDIA4 ALDH2 SETDB1 RHEB LUZP1 C1GALT1C1 NPAT AHCYL1 SETD1B KLF9 KDELR3 CCT6B G0S2 TPK1 IFI6 CD40 MOB1A DDX28 HIVEP2 ZKSCAN4 DLAT RNF130 PAM16 UBFD1 RBM4 PHYH EXOSC10 LASP1 ADORA1 EMD ST13 MXI1 RPL15 SERPINF1 NUP62 SZRD1 STRAP LIPA GSDME NR2C1 HLA-DMB ALDH7A1 FLAD1 SS18 ACVR1B SPRY2 HLA-DPB1 CCR1 MFSD1 NAB2 FABP5 DCTN3 ARL3 SEL1L3 WASL WDR13 PTPRC MAL FKBP11 ABCG1 CELF2 SLC39A14 LY75 PSME2 EPM2A RB1 PLSCR1 DACH1 CXCL10 KLHDC3 ARHGDIB ALDH6A1 SYK STX12 PDZK1 PRCP PHF21A NEU1 NRG1 SHFL MARCKS TNFSF10 DDX60 ATG12 GABARAPL1 MALL CD74 SATB1 NR3C1 GZMA MS4A4A RFX5 TRIM27 PI4K2A TRAPPC2 CD14 PRKD2 NID1 VPS11 RAB8B AKR1A1 SLC5A12 CASP1 UBE2L6 EIF4G3 SNX2 NUP43 IFI44 GK NOL3 ZDHHC7 AK4 LETM1 CARD8 AAMDC CTSO IFIT5 RBM5 CTSS BAX CRADD PTGER3 SH2B3 SMCHD1 RRM2 MRPL17 PLPBP HYAL1 NR2F2 LPAR6 SMARCA5 CS DGLUCY PEX5 MED1 IFITM2 ISG20 VOPP1 IRF8 FYB1 IL18 PRSS22 JPT1 ZFYVE26 RPL14 SRBD1 PPP2R5C FEZ2 CYB5A BLVRA ARHGAP15 DDB1 ESRRG TRAPPC6A NFIL3 TMEM35B ENTPD1 SH3YL1 NOL7 SLC25A37 SLC66A2 FCHSD2 RETREG1 RASSF1 TPT1 GHR DHRS11 HOXB7 APOBEC3G UBP1 LAPTM5 TIMP3 C6orf62 UPF2 POLR2C IRS2 CRCP ACAT1 ATP5F1D RAB40B CHCHD2 FNBP1 NREP STOML2 RNPEP IFIT1 PHB1 ECHDC2 HLA-DMA MVD ZNF45 DRAM1 LY86 UBD AKAP7 MTFR1 ZNF623 FEN1 CTSV KBTBD11 CD48 ELF4 APOBEC3B GRN MCUB MKRN1 DCUN1D2 ALDH1A2 CORO1A LHFPL2 EPHX1 ICAM2 SAP18 C3orf52 C5orf15 LYN GYPC NGLY1 IFNAR1 LONRF3 SDC1 LMAN1 USP24 AKAP10 PEX19 ATP6V0E1 COX7A1 TLR2 CXCR4 GLIPR1 TRAPPC11 FAS BASP1 ITM2C SIRT1 FBXO9 YWHAH USP18 ZBTB16 PPT1 RAB32 DYNLT1 IFIH1 COMMD4 DPM3 GSS H2BC5 CBX1 HLA-E RRBP1 ACOX2 TRIM21 SPG7 RIPK4 IFI44L TMEM140 HMGCR
